Source: Rummagene, which extracts columns of genes from supplementary tables. Genes are given as human symbols even where the study used another organism, and not in the table's order.

Genes (330): ABHD14A-ACY1, ABI1, ABRAXAS1, ACAA1, ACAD10, ACBD5, ACP1, ACSF2, ACTN4, ADAM15, ADAMTS17, ADCK1, ADK, AHI1, AIFM3, ALG13, ALG6, ANKMY1, ANKRD39, AP2M1, APH1A, APTX, ARHGEF39, ARL16, ARMC9, ATAD3A, ATG4D, ATOX1, ATP11A, ATP1B3, ATP2A3, ATP5MJ, ATP6V0A1, ATP7A, ATR, ATXN3, BAG6, BAZ1A, BCAS3, BRCA1, BRD10, BRIP1, BTN2A2, CADPS2, CAPRIN2, CARD8, CCDC170, CD276, CENPK, CENPO, CEP57, CERS2, CFAP92, CFLAR, CHEK2, CIZ1, CKLF-CMTM1, CLASP1, CNPY4, COL5A1, COQ8B, CSNK2A1, CSPP1, CWF19L1, CYRIB, D2HGDH, DAG1, DENND1B, DHRSX, DIABLO, DLG1, DLG4, DMKN, DMXL2, DNAJC15, DNM2, DNMT3B, DPM1, DPY19L4, DPY30, DPYSL4, DRC10, DRC4, DYNLT2B, EDEM2, EEF1D, EIF4G3, ELF5, EMG1, EML2, ENDOV, ENOSF1, EPB41L1, ESRP2, ESYT2, EXOC7, FARP2, FBRS, FBRSL1, FCHSD1, FGFR3, FLAD1, FLOT1, FLOT2, FNBP1, FOXM1, FUZ, FXYD3, GIT2, GOLGA1, GPRASP2, GTF2I, GTF2IRD2B, GXYLT2, HDAC10, HDHD2, HEXD, HIPK3, HMG20B, HMGN2, HNRNPM, HPSE, HSD3B7, HTRA2, IL17RC, IMPDH2, KCTD20, KIAA1191, KIFC3, KRR1, LDAH, LGALS1, LMF1, LRRFIP2, LSM14B, LSR, LTA4H, LTAP1, LTBR, LYRM1, MACROH2A1, MAGT1, MAN2C1, MAPK12, MARK2, MBNL1, MBOAT1, MCCC1, MEGF6, MEGF8, METTL26, METTL2B, MFSD8, MGAT4B, MGME1, MIOS, MKKS, MPDU1, MPV17, MRPL21, MRPS18A, MRPS28, MRPS31, MRPS6, MTHFSD, MTMR2, MTO1, MUC1, MVK, N4BP2L2, NBPF14, NBPF15, NBPF9, NDST1, NDUFAF6, NEMF, NET1, NIPAL2, NIPBL, NMRAL1, NPRL3, NUMA1, OGDH, OPA1, PCK2, PCP4, PFDN5, PGAP3, PICALM, PILRB, PITPNA, PKD1, PKM, PLEKHA6, PNPO, PNPT1, POGZ, POLR2J3, PPIL3, PPP2R5C, PRKRIP1, PROM2, PTPA, PUM2, PUS7, QTMAN, QTRT1, RAD51D, RAD54L, RALGPS1, RAMAC, RAPH1, RBBP7, RBBP8, RBM23, RCOR3, RPAP1, RPL21, RPS13, RPS25, RPS6KB1, RPS6KC1, RRM2B, RUSC1, SBF1, SCUBE2, SEC11A, SELENBP1, SERF2, SETX, SEZ6L2, SFXN2, SGO1, SIPA1L1, SIRT6, SLC25A14, SLC25A36, SLC2A11, SLC35B2, SLC35D4, SLC37A1, SLC39A14, SLC39A9, SLC66A3, SLC9A7, SLC9D1, SLF1, SMC4, SOS1, SPAG4, SPG7, SPIN1, SPINT1, SPNS1, SPOP, SPRING1, SRGAP1, SRSF3, ST3GAL1, STIL, STK25, STRADA, STX16, SULF1, SUN1, SYNCRIP, TARDBP, TARS2, TASOR2, TATDN1, TBC1D32, TBCE, TBL1XR1, TCEA2, TCF3, TCFL5, TCP11L1, TDRKH, TEX14, TEX264, TIA1, TLK2, TMEM116, TMEM126B, TMEM179B, TMEM230, TMEM50A, TMEM63B, TMEM87A, TNK1, TNNT1, TNRC6A, TNRC6B, TOP3B, TPK1, TPRA1, TPTE, TRAF6, TRAPPC3, TRIM16, TRIM37, TRIP6, TRPT1, TSC22D4, TSLIG1, TSLIG3C, TUBD1, TYK2, UBAC2, UBAP2L, UBR1, UBXN2B, ULK1, UQCRH, USP34, VEGFA, WDR27, WIPF2, WNK2, YARS1, ZBTB25, ZC3H14, ZFAND1, ZFYVE26, ZMYND8, ZNF180, ZNF280D, ZNF346, ZNF621, ZRANB3
Column: can-25-4971_table_s15_suppst15.xlsx-MCF7-MXE_MATS_JC-geneSymbol

Genes (671): AAAS, AAMP, ABCA2, ABCB8, ABCC10, ABCC8, ABCF3, ABCG1, ABHD11, ABHD14A-ACY1, ABHD17A, ABTB1, ACAA1, ACAD9, ACADVL, ACP2, ACP6, ADAM17, ADARB1, ADCK5, ADCY6, AGER, AKAP8L, AKR1C2, AKT2, ALDH3B1, ALG10, ANAPC5, ANK3, ANKRD11, ANKRD13B, ANKRD13D, ANKS3, ANKZF1, ANXA4, AP1G2, AP3D1, AP4M1, APBB3, APEX1, ARF5, ARFGAP1, ARFRP1, ARGLU1, ARHGDIA, ARID1A, ARL16, ARL2, ARL6IP4, ARRDC1, ASIC3, ATF4, ATG16L2, ATG4B, ATG4D, ATP5F1D, ATP5MC1, ATP6AP2, ATP6V0B, ATRIP, ATRX, ATXN2L, AUP1, B4GALNT1, B4GALT3, BAIAP3, BAP1, BAX, BAZ2A, BCAM, BCKDHA, BCKDK, BCL3, BEST1, BICD2, BIRC5, BLTP2, BMAL1, BPHL, BRD2, C1orf159, C21orf58, C8orf33, CAD, CANT1, CAPN2, CAPRIN2, CARS1, CC2D1B, CCAR2, CCDC150, CCDC183, CCDC24, CCDC28B, CCDC78, CD46, CDCA7, CDIN1, CDIPT, CDK18, CDK2, CDK20, CDK5RAP3, CELSR2, CENPT, CFAP119, CHCHD7, CHMP2A, CIAO1, CIRBP, CLIC3, CLK1, CLK3, CLK4, CLMN, CLN3, CNNM3, CNTROB, COG4, COP1, COQ6, CPNE1, CPSF1, CPSF7, CPT1B, CREB3L4, CREBRF, CREBZF, CRELD1, CRTC2, CSRP1, CTDNEP1, CTNNB1, CTPS1, CTSA, CUTA, CXXC1, CYB5R1, DALRD3, DCAF11, DCTN2, DCXR, DDAH2, DDB2, DDX17, DDX23, DDX39B, DDX3X, DDX41, DECR2, DEF8, DGAT1, DGKA, DGKZ, DHRS13, DHX37, DLG4, DMKN, DNAJB12, DNAJB2, DPAGT1, DPP7, DRG2, DUS1L, DUS3L, DXO, DYNC1H1, DYNC1I2, DYNC1LI1, DYNLL1, E2F4, EDC4, EEF1D, EEIG1, EFHC1, EIF2B5, EIF3G, EIF4A2, EIF4G1, ELMOD3, ELOB, EMD, EML2, EML3, ENDOV, ENOSF1, EPCAM, EPHA1, ERBB2, ERBB3, ESPL1, ESPN, EWSR1, EXOC3, EXOC7, EXOSC2, EZH2, FAM219B, FAM241B, FAM50A, FANK1, FBXL6, FBXO9, FBXW5, FBXW7, FDXR, FLII, FLOT1, FRMD5, FSCN2, FTSJ1, FXYD3, FZD6, FZR1, GADD45B, GALT, GCDH, GCH1, GET4, GGA2, GIGYF1, GMIP, GMPPA, GMPR2, GOLGA8B, GORASP1, GPAA1, GPC1, GPS1, GPS2, GRB7, GRHL1, GRINA, GRK2, GSTK1, GSTZ1, GTF2F1, GTF2H4, GTPBP2, H3-3B, HAGHL, HARS1, HARS2, HDAC1, HDAC6, HDAC7, HDAC8, HDLBP, HEMK1, HEXD, HID1, HIP1R, HK1, HLA-C, HMBS, HMGN1, HMGN2, HNRNPC, HNRNPH1, HNRNPU, HRAS, HSF1, ID1, IDH3B, IFT80, IL17RC, ILF3, ILK, IMP4, IMPDH2, INO80E, INPP5J, INPPL1, INTS11, INTS6, INTS8, IPO4, IRAK1, IRF3, IRF7, ISYNA1, ITGA3, IZUMO4, JMJD7-PLA2G4B, JTB, JUP, KANSL2, KATNB1, KAZN, KCNN4, KIAA1217, KIF12, KIF22, KIFC2, KLC2, KLF8, KMT2D, KPNA5, KRT80, KRTCAP2, L3MBTL2, LARGE2, LEMD2, LGALS9, LIME1, LRCH4, LRRC46, LRRC51, LSR, LSS, LUC7L, LYPLA2, LZTR1, MAGED1, MAGED2, MAMDC4, MAN2C1, MANSC1, MAP2K2, MAP3K12, MAPK15, MARF1, MARS1, MAT2B, MBD1, MCM7, MCM9, MCMDC2, MDK, MDP1, MED13L, MED17, MED25, METTL17, MFF, MFN1, MGAT4B, MIB2, MICAL1, MICALL2, MINK1, MLST8, MLX, MLXIPL, MMS19, MOK, MOSPD3, MPDU1, MPV17, MRNIP, MROH6, MRPL20, MRPL52, MRPS22, MSL1, MSL3, MTA2, MTF2, MTG1, MTHFR, MTMR11, MUS81, MXD3, MYL6B, MYO15B, MYO9B, NAA25, NAA40, NACA, NADSYN1, NAGK, NAPA, NAPEPLD, NAPRT, NBEAL2, NBPF26, NCAPD2, NCK1, NDRG2, NDUFAF7, NDUFB10, NDUFS2, NDUFV1, NECAB3, NECAP2, NEIL1, NEK8, NELFCD, NELFE, NFATC4, NFKBIA, NICN1, NLK, NME3, NME4, NONO, NOP56, NOSIP, NPEPPS, NPRL2, NR2C2, NR2C2AP, NSMAF, NT5C, NUBP2, NUDT17, NUDT22, OCEL1, OGT, OSBPL7, P2RX2, PABPC1, PAQR6, PCBP4, PCK2, PCSK4, PCYT2, PDCD2L, PDE4DIP, PEX1, PFKM, PGGHG, PHF1, PHF12, PHKG2, PHPT1, PI4KA, PIAS3, PIDD1, PIGS, PILRB, PKN1, PLAGL1, PLCD4, PLEKHG3, PLEKHN1, PLSCR1, PMPCA, PNISR, PNKP, PNPLA7, PNPO, POFUT2, POLD1, POLG, POLM, POLR1C, POLR2I, POLR3GL, POMT1, PPIL2, PPP1R35, PPP2R2A, PPP2R3B, PPP4C, PQBP1, PREX1, PRIM1, PRMT5, PROSER3, PRP4K, PRPF31, PRPF39, PRR14, PRRC2A, PSMB10, PSMB4, PSMD11, PSME1, PSME2, PTBP1, PTGES2, PTGR2, PTPN21, PTPRF, PTPRS, PWWP3A, QARS1, QKI, QTRT1, RAB11FIP1, RAB24, RABGGTA, RABGGTB, RACK1, RAD23A, RAD52, RAD9A, RALGAPA1, RAPGEF3, RASAL1, RASL10A, RASSF7, RBM25, RBM39, RBM8A, RBMX, RELA, REPS1, REX1BD, RFNG, RGL2, RHBDF2, RHBG, RHOC, RHOT2, RHPN1, RIOK1, RIPOR1, RNF123, RNF207, RNPEPL1, RPGR, RPL10A, RPL12, RPL13, RPL13A, RPL17, RPL3, RPP21, RPS15, RPS18, RPS6KL1, RPS9, RRAS, RSRP1, RUFY1, RUSC1, SARM1, SAT2, SCARB1, SCARB2, SCYL1, SDC3, SEC24C, SEMA3B, SEPTIN5, SF1, SGK1, SGSM3, SHISA5, SHMT2, SIRT7, SKIC2, SLC10A3, SLC12A4, SLC20A1, SLC25A39, SLC29A1, SLC2A6, SLC33A2, SLC35B1, SLC35H1, SLC38A7, SLC44A2, SLC5A6, SLC6A9, SLC75A1, SLC7A6, SLX4, SMARCB1, SMTN, SNX15, SPACA6, SPAG5, SPG7, SPINT2, SPMIP5, SRA1, SREBF1, SRSF4, SRSF5, SRSF7, SSBP4, SSH3, SSR2, STAT2, STUB1, STX10, STX4, STXBP2, SUGP2, SUOX, SYNE4, SYTL1, SYVN1, TAF1C, TBCE, TCEA2, TCF25, TCF3, TCOF1, TECR, TEPSIN, THOC6, TINF2, TKFC, TLCD3A, TLE2, TM7SF2, TMC6, TMEM107, TMEM120A, TMEM138, TMEM141, TMEM147, TMEM161A, TMEM175, TMEM208, TMEM222, TMEM259, TMEM41B, TMEM91, TNFRSF25, TNS2, TPM1, TPP1, TPRN, TRMT112, TROAP, TRPT1, TSC2, TSLIG3C, TSPAN31, TSPAN4, TTC3, TTC31, TTLL3, TUBB6, TUBB8, TUBGCP4, TXNRD2, U2AF1L4, UBL5, UBXN1, UBXN6, ULK3, UNC13D, UNC93B1, UQCRQ, URM1, USF2, USP20, VEPH1, VPS28, VPS51, WDR12, WDR24, WDR81, WDR90, WDR97, WDTC1, XBP1, XPOT, YBX2, YDJC, YIPF3, YJU2B, ZC3H14, ZCCHC8, ZDHHC5, ZFC3H1, ZFPL1, ZNF12, ZNF160, ZNF276, ZNF446, ZNF517, ZNF598, ZNF7, ZYX
Column: can-25-4971_table_s15_suppst15.xlsx-MCF7-RI_MATS_JC-GeneID

Genes (396): ABCC8, ABCD4, ABTB1, ACHE, ACTB, ADAM15, ADAM17, ADAMTS7, ADAT1, ADD1, ADGRG1, ADNP, ADSS1, AHDC1, AKAP10, ALAD, ALKBH6, ALS2CL, ANK1, ANK3, ANKFY1, ANKHD1, ANKHD1-EIF4EBP3, ANKS6, AP1B1, AP1G2, ARPC1B, ASIC3, ATP13A1, ATP8B1, ATXN2L, AURKB, BLOC1S6, BRCA1, BRD9, BRPF1, BSDC1, BUD31, C1orf159, C1orf35, CACNA1H, CAMK2B, CAMKK2, CAPRIN2, CARD8, CARD9, CARS1, CBLL1, CBY1, CCDC24, CCDC83, CCNL2, CDADC1, CDC27, CDH18, CEP131, CERT1, CHD2, CHD4, CHKB, CIRBP, CKMT1B, CLCN6, CNBP, COG2, COL5A1, COPA, COX20, COX6C, CPAMD8, CPLANE1, CPSF4, CTDSP2, CTNNB1, CTNND1, CWF19L1, CYB5R1, D2HGDH, DBN1, DCAF11, DCLRE1C, DDB2, DDIT3, DDX39B, DDX41, DECR2, DFFB, DHDDS, DHPS, DMTF1, DNA2, DNAAF3, DNAJC10, DPF1, DPP7, DTX3, DVL3, DYNC2H1, EBF4, EFNA1, EGFL8, EIF4A1, EMC1, EMC9, ENAH, EPHA1, ERGIC2, ERVK3-1, ETNK2, EXOSC10, FBXL6, FCF1, FCSK, FGD3, FLOT1, FMR1, FN1, FSTL4, GABPB2, GCAT, GFUS, GLI4, GOLGA7, GORASP1, GPAA1, GPHRA, GPHRB, GPS2, GRINA, GTF2H3, GUK1, HAGHL, HARS2, HDAC10, HDAC8, HMGN1, HOMER2, HOOK2, HPS4, ICA1, IDH3A, IFI27L1, IFRD2, IFT56, IL17RC, IMPDH1, INO80E, INPP5K, INTS11, ISOC2, ITCH, ITGB1BP1, JMJD1C, KANSL3, KIAA1217, KIF20B, LIME1, LLGL2, LMBR1L, LRCH4, LY6E, LYSMD2, MAN2C1, MAPK10, MARVELD1, MARVELD2, MECOM, MED24, MEF2D, METAP1, METTL25B, METTL8, MGAT4B, MIB2, MLST8, MOCS2, MORF4L1, MOV10, MRPS11, MRPS2, MTA1, MTFR1L, MYL5, MYL6, MYO15B, NAA15, NAA60, NAGPA, NDOR1, NDUFAF6, NDUFV1, NECAP1, NEMF, NFAT5, NIF3L1, NMB, NOS1AP, NPHP3, NR6A1, NUP214, NXF1, ODF2, OGA, OGG1, OPA1, OPTN, OSBPL8, OTX1, P2RX5, PABPC1, PABPC1L, PACSIN3, PARPBP, PATZ1, PBRM1, PCNX1, PDCD4, PDXDC1, PELI3, PEX10, PFDN5, PGAP2, PHB2, PHRF1, PIGT, PIH1D1, PILRB, PKMYT1, PLAGL1, PLD3, PLEKHA6, PLEKHB2, PLSCR1, PLSCR3, PMS2, PNKP, POGZ, POLD1, POLD2, POLG, POLM, PPP1R3F, PPP6R3, PPT2, PRDM16, PRKAG1, PRPF3, PRR13, PRR5, PSMA4, PTOV1, PTPN6, PUSL1, PXN, QARS1, QKI, RAB3IP, RABGGTA, RABL6, RACGAP1, RACK1, RALGDS, RALGPS1, RANBP3, RASGRP1, RBM3, RBM39, REPS2, RHBDF1, RHBG, RHOT2, RIPOR1, RMND5B, RNF44, RPE, RPP21, RPS24, RPS6KB2, RRP12, RRP7A, RSRP1, S100A13, SARM1, SCYL1, SDF4, SEC16A, SECISBP2, SEL1L, SELENBP1, SHC1, SIPA1L3, SLC12A6, SLC22A17, SLC25A39, SLC25A40, SLC25A43, SLC2A8, SLC35H1, SLC37A3, SLC38A10, SLC39A13, SLC44A3, SLC4A3, SLC75A1, SMARCA4, SMPD4, SMTN, SNRPB, SPAG5, SPAG9, SPDL1, SPG7, SPNS1, SPOPL, SRCIN1, SRGAP2B, SRSF5, ST3GAL5, STAP2, STARD3, SYNRG, SYTL1, TACC1, TAF1C, TAF1D, TAF6, TANGO2, TARDBP, TASOR, TBC1D16, TBC1D2, TBL2, TCEA2, TCTN1, TDRD3, TECR, TELO2, TERF2, TH, TIAL1, TIMM17B, TM7SF2, TM9SF1, TMEM120A, TMEM134, TMEM141, TMEM44, TMEM54, TNK2, TNPO1, TNPO2, TOPBP1, TP53I13, TRAPPC2L, TREX2, TRMT11, TSACC, TSC1, TSGA10, TTC31, UBQLN4, UBR5, UNC50, UROS, USP19, USP34, USP48, VAC14, VEZT, VPS13B, VPS33B, VPS45, VRK2, WDR37, WDR90, WDTC1, WEE1, XRCC3, XRN1, YAF2, YIPF5, YPEL1, YTHDC1, ZBTB44, ZFAND6, ZFYVE27, ZMAT1, ZNF133, ZNF18, ZNF276, ZNF333, ZNF607, ZNF7, ZNF76, ZSCAN32, ZSCAN9
Column: can-25-4971_table_s16_suppst16.xlsx-sgSRSF6_1-A3SS_MATS_JC-GeneID

Genes (398): ABCC8, ABCD4, ABTB1, ACHE, ACTB, ADAM15, ADAM17, ADAMTS7, ADAT1, ADD1, ADGRG1, ADNP, ADSS1, AHDC1, AKAP10, ALAD, ALKBH6, ALS2CL, ANK1, ANK3, ANKFY1, ANKHD1, ANKHD1-EIF4EBP3, ANKS6, AP1B1, AP1G2, ARPC1B, ASIC3, ATP13A1, ATP8B1, ATXN2L, AURKB, BLOC1S6, BOLA2-SMG1P6, BRCA1, BRD9, BRPF1, BSDC1, BUD31, C1orf159, C1orf35, CACNA1H, CAMK2B, CAMKK2, CAPRIN2, CARD8, CARD9, CARS1, CAST, CBLL1, CBY1, CCDC24, CCDC83, CCNL2, CDADC1, CDC27, CDH18, CEP131, CERT1, CHD2, CHD4, CHKB, CIRBP, CKMT1B, CLCN6, CNBP, COG2, COL5A1, COPA, COX20, COX6C, CPAMD8, CPLANE1, CPSF4, CTDSP2, CTNNB1, CTNND1, CWF19L1, CYB5R1, D2HGDH, DBN1, DCAF11, DCLRE1C, DDB2, DDIT3, DDX39B, DDX41, DECR2, DFFB, DHDDS, DHPS, DMTF1, DNA2, DNAAF3, DNAJC10, DPF1, DPP7, DTX3, DVL3, DYNC2H1, EBF4, EFNA1, EGFL8, EIF4A1, EMC1, EMC9, ENAH, EPHA1, ERGIC2, ERVK3-1, ETNK2, EXOSC10, FBXL6, FCF1, FCSK, FGD3, FLOT1, FMR1, FN1, FSTL4, GABPB2, GCAT, GFUS, GLI4, GOLGA7, GORASP1, GPAA1, GPHRA, GPHRB, GPS2, GRINA, GTF2H3, GUK1, HAGHL, HARS2, HDAC10, HDAC8, HMGN1, HOMER2, HOOK2, HPS4, ICA1, IDH3A, IFI27L1, IFRD2, IFT56, IL17RC, IMPDH1, INO80E, INPP5K, INTS11, ISOC2, ITCH, ITGB1BP1, JMJD1C, KANSL3, KIAA1217, KIF20B, LIME1, LLGL2, LMBR1L, LRCH4, LY6E, LYSMD2, MAN2C1, MAPK10, MARVELD1, MARVELD2, MECOM, MED24, MEF2D, METAP1, METTL25B, METTL8, MGAT4B, MIB2, MLST8, MOCS2, MORF4L1, MOV10, MRPS11, MRPS2, MTA1, MTFR1L, MYL5, MYL6, MYO15B, NAA15, NAA60, NAGPA, NDOR1, NDUFAF6, NDUFV1, NECAP1, NEMF, NFAT5, NIF3L1, NMB, NOS1AP, NPHP3, NR6A1, NUP214, NXF1, ODF2, OGA, OGG1, OPA1, OPTN, OSBPL8, OTX1, P2RX5, PABPC1, PABPC1L, PACSIN3, PARPBP, PATZ1, PBRM1, PCNX1, PDCD4, PDXDC1, PELI3, PEX10, PFDN5, PGAP2, PHB2, PHRF1, PIGT, PIH1D1, PILRB, PKMYT1, PLAGL1, PLD3, PLEKHA6, PLEKHB2, PLSCR1, PLSCR3, PMS2, PNKP, POGZ, POLD1, POLD2, POLG, POLM, POLR2J3, PPP1R3F, PPP6R3, PPT2, PRDM16, PRKAG1, PRPF3, PRR13, PRR5, PSMA4, PTOV1, PTPN6, PUSL1, PXN, QKI, RAB3IP, RABGGTA, RABL6, RACGAP1, RACK1, RALGDS, RALGPS1, RANBP3, RASGRP1, RBM3, RBM39, REPS2, RHBDF1, RHBG, RHOT2, RIPOR1, RMND5B, RNF44, RPE, RPP21, RPS24, RPS6KB2, RRP12, RRP7A, RSRP1, S100A13, SARM1, SCYL1, SDF4, SEC16A, SECISBP2, SEL1L, SELENBP1, SHC1, SIPA1L3, SLC12A6, SLC22A17, SLC25A39, SLC25A40, SLC25A43, SLC2A8, SLC35H1, SLC37A3, SLC38A10, SLC39A13, SLC44A3, SLC4A3, SLC75A1, SMARCA4, SMPD4, SMTN, SNRPB, SPAG5, SPAG9, SPDL1, SPG7, SPNS1, SPOPL, SRCIN1, SRGAP2B, SRSF5, ST3GAL5, STAP2, STARD3, SYNRG, SYTL1, TACC1, TAF1C, TAF1D, TAF6, TANGO2, TARDBP, TASOR, TBC1D16, TBC1D2, TBL2, TCEA2, TCTN1, TDRD3, TECR, TELO2, TERF2, TH, TIAL1, TIMM17B, TM7SF2, TM9SF1, TMEM120A, TMEM134, TMEM141, TMEM44, TMEM54, TNK2, TNPO1, TNPO2, TOPBP1, TP53I13, TRAPPC2L, TREX2, TRMT11, TSACC, TSC1, TSGA10, TTC31, UBQLN4, UBR5, UNC50, UROS, USP19, USP34, USP48, VAC14, VEZT, VPS13B, VPS33B, VPS45, VRK2, WDR37, WDR90, WDTC1, WEE1, XRCC3, XRN1, YAF2, YIPF5, YPEL1, YTHDC1, ZBTB44, ZFAND6, ZFYVE27, ZMAT1, ZNF133, ZNF18, ZNF276, ZNF333, ZNF607, ZNF7, ZNF76, ZSCAN32, ZSCAN9
Column: can-25-4971_table_s16_suppst16.xlsx-sgSRSF6_1-A3SS_MATS_JC-geneSymbol

Genes (278): ABHD14A-ACY1, ACAA1, ACTMAP, ADISSP, AGPAT1, AIRIM, AMDHD2, ANAPC15, ANK1, ANKRD12, ANXA2, AP1G2, AP4M1, APRT, ARHGAP27, ARHGEF40, ASAH1, ASIC1, ATG13, ATG9A, ATP5PO, ATXN2L, AUP1, B4GALT4, BCAS3, BCL3, BCS1L, BLVRB, BUD23, C19orf47, C1orf35, CARD19, CCDC120, CCDC14, CCDC24, CCDC78, CD151, CD46, CDK11B, CDK16, CENPK, CEP120, CEP152, CEP164, CEP78, CES4A, CFAP410, CFL2, CGRRF1, CHCHD7, CHEK2, CHID1, CHMP4A, CIZ1, CLASRP, CLK4, CLN3, CMTM4, COQ8B, CPNE1, CPSF7, CPT2, CRK, CTDSP2, DAG1, DCAF11, DHRS2, DIS3L2, DLGAP4, DNAJC16, DNAJC24, ECSIT, EIF3F, EIF4G2, ELMOD3, ELOVL1, ENTPD4, EOGT, ESYT3, ETFRF1, EVPL, EZH2, FAHD2B, FAM91A1, FASTK, FBRSL1, FBXO27, FIBP, FIGNL1, FLOT1, FNTA, FPGT, FRMD6, GATD1, GEMIN2, GET1, GMPPA, GMPR2, GNAS, GPS2, GTF2H1, GUK1, HM13, HNRNPH1, HSD17B4, IDH3G, IFT140, IFT56, IL17RC, ING4, INPP4A, INTS6L, ITSN1, JADE2, JKAMP, JMJD7-PLA2G4B, KANSL2, KAT2A, KAT6B, KCTD18, KIAA1191, KLC1, KLHL36, L3MBTL1, MAP4, MAP4K4, MAPK12, MBD5, MED22, METTL8, MFF, MGLL, MICALL1, MRPL9, MRRF, MSANTD2, MYL6, NAA38, NADSYN1, NCAPG, NCEH1, NDRG2, NEK11, NFIB, NFRKB, NOL8, NPEPPS, NRM, NT5M, NTAN1, NUCB2, NUMA1, NUP98, OCIAD1, OS9, OVGP1, PABPC4, PACRGL, PAQR6, PARL, PARP10, PCID2, PDLIM2, PELP1, PER3, PEX1, PFKM, PHF1, PHRF1, PIGA, PILRB, PKMYT1, PLD3, PLEKHB2, PNISR, POLM, PPP6R3, PQBP1, PRMT5, PRP4K, PRRG2, PTK2, RAB3IP, RABL2A, RALGAPA1, RAP1GDS1, RBCK1, RBM3, REX1BD, RMND5B, RMP64, RNF123, RNF214, RPAIN, RPP21, RPS12, RPS15A, RPS16, RPS6KB2, RPS6KL1, RRP8, RSRC1, SCRN2, SETD6, SHPRH, SHROOM1, SLC26A6, SLC29A3, SLC33A1, SLC39A11, SLC44A2, SLC4A7, SLC52A2, SMARCC2, SNRNP70, SPECC1, SPG7, SPIN3, SPINT1, SRSF5, SSH3, ST3GAL3, SYNE4, SYNGR1, SZT2, TATDN1, TCF3, TCTN1, TEDC1, TEX9, TIA1, TIMELESS, TLE1, TMEM126B, TMEM175, TMEM231, TMF1, TP53I3, TRERF1, TRMT1, TRMT6, TROAP, TRPT1, TSEN34, TTC19, TTC3, TUBGCP4, TVP23B, UBAP2L, USP5, USP8, VAMP7, VDR, VEGFA, VIPR1, WASHC4, WBP1, WDR19, WDR90, WDR91, WWC1, WWC2, XPNPEP1, XPOT, YAP1, YBX2, ZBED11, ZC3H11A, ZC3H14, ZGPAT, ZNF202, ZNF302, ZNF34, ZNF341, ZNF384, ZNF707, ZNF821, ZZEF1
Column: can-25-4971_table_s16_suppst16.xlsx-sgSRSF6_1-A5SS_MATS_JC-GeneID; can-25-4971_table_s16_suppst16.xlsx-sgSRSF6_1-A5SS_MATS_JC-geneSymbol

Genes (270): ABHD11, ABHD14A-ACY1, ACADM, ACD, ACTN1, ACTN4, ACTR10, ADAM15, AFMID, AGBL2, ANKAR, ANKRD13C, ANKRD36, ANO10, AP3S2, APBB2, ARHGEF9, ARIH2, ARMC8, ATAT1, ATP5PB, BABAM2, BARD1, BCAS3, BCL2L11, BCL7B, BKGD, BLOC1S5, BPTF, C8orf88, CACNA1H, CAMK2G, CANT1, CARF, CBY1, CCM2, CCNL2, CD46, CFAP263, CHP1, CNOT2, COL5A1, CTDSP2, CYBC1, CYP20A1, CYRIB, DCLRE1C, DCTN2, DENND1A, DENND2B, DENND4C, DHDDS, DHRS4L2, DNAJC4, DNM1, DOCK6, DPY19L4, DSCAM, DUS4L, EEF1D, EIF4G1, EMID1, EPB41, ERMP1, EWSR1, EXOC7, EXOSC1, EXOSC9, EYA3, FAHD2B, FARS2, FAS, FBXW4, FCHSD1, FLYWCH2, FOXM1, GALK2, GLE1, GNB1L, GNS, GPHRB, GRB10, GREB1, GRIP1, GRN, GTF2H2, HCFC1R1, HDAC11, HIPK3, HMGN2, HNRNPM, HSD17B6, HSD3B7, ICA1L, ICMT, IFNAR2-IL10RB, IL17RE, INPP4B, IQCH, IQCK, IRF7, ITGB3BP, IVNS1ABP, KBTBD2, KCNQ4, KCTD20, KIF9, L3MBTL1, LETMD1, LRCH3, LRRFIP2, LSM14B, LSR, LTAP1, LTBP4, MACROH2A1, MAOB, MAP4K4, MAPK12, MB, MBTPS1, MFSD8, MLLT10, MLPH, MMP19, MND1, MRPL48, MTA1, MTERF4, MTUS1, MYL6, MYSM1, NAA40, NARF, NBEAL2, NBPF12, NBPF8, NDEL1, NDUFAF6, NFIB, NMRAL1, NOTCH2NLA, NPNT, NT5C3B, OGDH, OGFOD1, P2RX2, P4HA2, PCBP3, PCNX1, PDE9A, PEX1, PFDN5, PGAP2, PGS1, PIGF, PKM, PLAGL1, PLEKHA6, PLSCR1, POT1, PPFIA1, PPIA, PPP6R3, PPRC1, PRMT5, PROM2, PRUNE1, PTGES3, PTK2, PTPN18, PTPN9, RAC1, RAD51B, RANBP10, RBM23, RELCH, RET, RFC2, RFX3, RHBG, RNF121, RNF135, RNF170, RPL10A, RPS6KB1, RTN4, SAMD11, SANBR, SARNP, SCN8A, SDK1, SEC11A, SEC16A, SEC31A, SEPTIN2, SERAC1, SETD6, SF1, SGPL1, SHLD2, SLC25A26, SLC25A39, SLC2A11, SLC2A8, SLC66A3, SNRNP40, SNX5, SPATA18, SPG7, SPIN1, SPOP, SRSF6, ST3GAL3, SUN1, SUPT20H, SURF2, SYNE4, SYVN1, TADA2A, TANGO2, TARBP1, TARBP2, TASOR, TBCD, TBCE, TCEA1, TCTN1, TDRD1, TEX14, THRB, TMEM116, TMEM126B, TMEM39A, TMX2, TNNT1, TOGARAM1, TOLLIP, TONSL, TPCN2, TPMT, TRAPPC6B, TRDMT1, TRIP12, TRMT2B, TSLIG3C, TTC39A, TUBD1, U2AF1, UBE2F, UBR7, UBXN11, USP10, UXS1, VIPR1, VMP1, VPS45, WDR27, WIZ, YAF2, YY1AP1, ZC3H14, ZDHHC4, ZFYVE26, ZMYND8, ZNF180, ZNF429, ZNF664, ZNG1C, ZNG1F
Column: can-25-4971_table_s16_suppst16.xlsx-sgSRSF6_1-MXE_MATS_JC-GeneID

Genes (387): AAAS, AAMP, ABCA2, ABCC10, ABHD16A, ACAA1, ACBD4, ACCS, ACP2, ACTB, ACTMAP, ADARB1, ADCK5, ADD1, ALDH3B1, ALS2CL, AMT, ANAPC5, ANO9, AP1G1, AP1G2, AP4M1, APEX1, ARF5, ARHGAP32, ARHGAP33, ARSA, ATG16L2, ATG4B, ATG4D, ATP13A1, ATP5MC1, ATP6V0B, ATPAF2, ATXN2L, AXIN1, BCKDK, BCL3, BIRC5, BMAL1, BUD23, C1orf159, C8orf58, CAMK2B, CANT1, CAPRIN2, CARD9, CARS1, CASP2, CCDC157, CCDC183, CCDC78, CCNL2, CDCA5, CDCA7, CDK20, CELSR2, CENPT, CERS2, CFAP20, CHD4, CIAO1, CIRBP, CKB, CLCN2, CLIC3, CLK1, CLN3, CLUH, CNBP, COG2, CPLANE1, CPNE1, CPSF1, CTNNB1, CTSF, CTU2, CUEDC1, CXXC1, CYP2C8, DDAH2, DDX23, DDX24, DDX39A, DECR2, DEDD, DEF8, DERL2, DGCR8, DHRS1, DHRS2, DHX37, DNMT1, DPF1, DPH1, DPP9, DRG2, DTX3, DYNC1H1, DYNLL1, E2F4, E4F1, EDC4, EEF2KMT, EEIG1, EIF4A1, EIF6, EML2, EOGT, EPHA1, EWSR1, EZH2, FAM133B, FBRSL1, FGD3, FLII, FOXP3, FSCN2, FTSJ1, FXR1, GALE, GCDH, GGA3, GLYCTK, GLYR1, GMPPA, GNPTG, GPAA1, GPATCH2L, GPS1, GPS2, GRINA, GTF2H2C, GUK1, HAGHL, HARS2, HAX1, HDAC3, HDAC7, HECTD3, HEMK2, HFE, HK1, HMBS, HMGN2, HNRNPH1, HNRNPM, HYOU1, IBTK, IFT140, IL17RC, IMP4, ING4, INTS11, INTS3, IQCC, IQCK, ITGA2B, ITGB4, ITSN1, IZUMO4, JAG1, JMJD7-PLA2G4B, KAT6B, KDM2B, KDM3A, KIF12, KIF22, L3MBTL1, LDHD, LIME1, LIN37, LONP1, LRRC51, LSS, LTA4H, LYPLA2, MAEA, MAF1, MAN2A2, MAP4K2, MAP7D1, MAPKBP1, MARF1, MARS1, MAU2, MCM10, MED13L, MED17, METTL4, MIB2, MLST8, MMS22L, MOSPD3, MPV17, MRNIP, MRPL28, MSL1, MSL3, MSTO1, MTCH1, MTHFR, MVD, MYBBP1A, MYL6, MYO15B, MYO9B, NAA25, NAGA, NAPRT, NBPF9, NDUFS3, NECAP1, NEURL4, NICN1, NME3, NOC3L, NOL11, NOP56, NOSIP, NR1H2, NSMAF, NUBP2, NUDT17, NUP54, NUP88, OPLAH, OS9, OXA1L, OXSM, P2RX2, PABPC1, PACS2, PAN2, PCBP4, PDE4DIP, PFDN5, PFKL, PHF1, PHGDH, PHIP, PIDD1, PIGO, PIN1, PIP5KL1, PISD, PITPNM1, PLSCR1, PNKP, PNPLA2, PNPO, POFUT2, POLM, POLR1C, POMGNT1, PQBP1, PRMT5, PRRC2A, PSMA4, PSMB10, PSRC1, PTCD3, PTGES2, PTP4A3, PTPN6, QKI, RAB26, RABGGTA, RAD52, RBCK1, RBM25, RBM6, RELA, REPS1, RGL2, RHBDF1, RHBDF2, RHOT2, RIOK3, RIPOR1, RMP64, RNF123, RNF214, RNH1, RNPEPL1, RPAIN, RPL13, RPL15, RPL38, RPP21, RPS17, RPS6KB2, RRP8, RSKR, SAFB, SAMHD1, SBF1, SCRIB, SEC14L1, SEMA3B, SEPTIN4, SF1, SH3BP2, SHKBP1, SHMT2, SKIC2, SLC25A1, SLC2A6, SLC39A9, SLC9A6, SLX4, SMARCD3, SMOX, SMTN, SMYD2, SNX22, SORBS3, SPATA20, SPG7, SPIN3, SRSF4, SRSF5, STARD3, STARD5, STING1, STK40, STRADA, STRN4, SYNE4, SYT8, SYVN1, TAB3, TAF6, TBCE, TCEA2, TCEAL4, TECR, TH, TLE2, TMEM107, TMEM161A, TMEM33, TMEM52, TNS2, TPM2, TRIP10, TRMT2B, TRMU, TSC2, TSLIG3C, TSPAN4, TSTD1, TTLL3, TUBA4A, TUBGCP4, TYMP, U2AF1L4, UBA5, UBE2D3, UBXN1, UBXN4, UBXN6, UCK1, UFD1, UNC45A, UNC93B1, UROD, USP15, USP16, USP42, VPS13B, VPS13D, VPS28, WBP1, WDR45, YIF1B, ZBED11, ZBTB21, ZDHHC13, ZDHHC4, ZDHHC5, ZFP69B, ZNF317, ZNF7, ZSCAN25, ZSWIM7, ZWINT
Column: can-25-4971_table_s16_suppst16.xlsx-sgSRSF6_1-RI_MATS_JC-GeneID

Paper: PMC13669733 (part 12 of 16)
